Paper: PMC11208482
Gene lists read by software from the paper's tables and supplementary files (Rummagene). Names were converted to human gene symbols, whatever the organism studied; row order is not kept.

Column: fmed-11-1381031.nxml-Table_2-Gene_symbol
Genes (20): ABLIM1, ANKRD22, C2, FCGR1A, GADD45B, GBP1, GBP2, GBP4, GBP5, HNRNPDL, IRF1, LAP3, MAFB, PSTPIP2, STAT1, STX11, TAP1, TYMP, VAMP5, WARS1

Column: fmed-11-1381031.nxml-Table_3-Gene_symbol
Genes (23): ANKRD22, CALHM6, DHRS9, FCGR1A, FYB1, GBP1, GBP2, GBP4, GBP5, GLUL, IL15, IRF1, LAP3, PLEK, PSME2, PSTPIP2, SOD2, STAT1, STX11, UBE2L6, VAMP5, WARS1, WDFY1
